Paper: PMC4746237
Gene lists read by software from the paper's tables and supplementary files (Rummagene). Names were converted to human gene symbols, whatever the organism studied; row order is not kept.

Column: fncel-10-00023.nxml--Symbols
Caption: were sectioned with a cryostat (HM 550, Microm, Walldorf, Germany) in serial sections of **1**  Primary antibodies used in this studyPROX1LYVE-1CD68Iba1PGP9.5OLIG2MHCII
Genes (5): CD68, LYVE1, OLIG2, PROX1, UCHL1
